Paper: PMC10174503
Source: Rummagene, which extracts columns of genes from supplementary tables. Genes are given as human symbols even where the study used another organism, and not in the table's order.

Column: pgen.1010566.s010.xlsx-Fig_5B_numerical_data-Generation; pgen.1010566.s010.xlsx-Fig_5C_numerical_data-Generation; pgen.1010566.s010.xlsx-Fig_5D_numerical_data-Generation; pgen.1010566.s010.xlsx-Fig_5E_numerical_data-Generation; pgen.1010566.s010.xlsx-Fig_5F_numerical_data-Generation
Caption: lung, brain, and heart are included. Statistics, Student’s t-Test. Numerical data are shown in **S6 Table**  Numerical data underlying graphs in Figs 4 and 5.(XLSX)  Click here for additional data file
Genes (5): BAG6, C6orf47, CLIC1, GPANK1, PRB3
